Paper: PMC3197674
Source: Rummagene, which extracts columns of genes from supplementary tables. Genes are given as human symbols even where the study used another organism, and not in the table's order.

Column: pgen.1002317.s006.xls-גיליון1-Functions_enriched_in_ultra_edited_genes
Caption: is given in Dataset S5. A functional classification of the ultra-edited genes appears in **Dataset S6**  A list of functions enriched in ultra-edited genes. The file contains enriched GO and UniProt terms, gene counts, gene names, and P-values for enrichment as obtained from DAVID (http://david.abcc.ncifcrf.gov/). The file also lists the ultra-edited genes that are related to stress response, apoptosis, and hematopoiesis.(XLS)  Click here for additional data file
Genes (29): AHR BABAM1 BRCA1 CASP9 CDIP1 CEP164 DCLRE1C EP300 FGD3 FXR1 GSK3B GSPT1 HFE LONP1 MAP3K2 MDM4 MGMT PPP3R1 PRKDC RABEP1 RFC2 RNF168 SH3KBP1 SIRT1 SLTM SP100 TCEA1 TLK1 TOPBP1

Column: pgen.1002317.s007.xls-גיליון1-Unnamed_2
Caption: UTR and an intron. We found 31 such ESTs, listed with their genes in **Dataset S7**  A list of ESTs that overlap with both a UTR and an intron. The file contains the genomic coordinates and the names of the overlapping genes. Events of putative cleavage or non-canonical splicing are indicated, along with the accessions of mRNAs that support these events.(XLS)  Click here for additional data file
Genes (20): AFMID AHR APOL1 ASB16 BTN3A2 C15orf40 COG7 FHAD1 KIF21B MBNL3 MDM4 MYH14 NIPBL NPLOC4 NUP43 OLR1 PROSER3 SNX29 ZNF44 ZNF83
